Paper: PMC12043408
Source: Rummagene, which extracts columns of genes from supplementary tables. Genes are given as human symbols even where the study used another organism, and not in the table's order.

Column: v1.xml-Table_2-Specificity
Genes (25): CCR6, CCR7, CD14, CD27, CD28, CD38, CD4, CD40LG, CD70, CD86, CD8A, CSF2, CXCR3, ENTPD1, FAS, FCGR3B, IL10, IL17A, IL2, IL3RA, IL4, IL7R, NCAM1, SPN, TNF
